Paper: PMC8936520
Source: Rummagene, which extracts columns of genes from supplementary tables. Genes are given as human symbols even where the study used another organism, and not in the table's order.

Column: MOL2-16-1402-s002.xlsx-Sheet1-Unnamed_2
Caption: gene and miRNA expression in both the explorative cohort and validation cohort 1 (Table **S4**)  Table S4. Spearman correlation between miRNA and gene expression for the potential target genes of miR‐200a/b/‐429  Click here for additional data file
Genes (224): ACSL4 ADAM12 ADGRF5 AEBP1 AKAP12 ALDH5A1 AMER2 ANO6 ANTXR1 AP1M1 AP3S1 APH1B ARHGEF17 ASAP1 ASB5 ATM AXL BASP1 BNC2 CACNA1C CALD1 CAST CCDC88A CCNH CLIP2 COL4A1 COL4A6 COL8A1 CORO1C CPM CRISPLD2 CYP26B1 CYTH3 DAB2 DACT1 DCN DDR2 DDX31 DENND2A DIXDC1 DKK3 DLC1 DNAJB5 DNAJC10 DNAJC18 DNAL1 DTWD1 DUSP3 EBF1 EDA EDNRA EGFR EHD1 EIF2S1 EIF3M ERCC8 ETS1 F2R FAP FBN1 FBN2 FERMT2 FGF2 FLRT2 FSTL1 FZD4 GABBR1 GAS7 GLS GMFB GNG11 GPC6 GRB10 GREM1 GSTM5 HEPH HERC4 HNMT HSPA13 HSPD1 HTR1D IGDCC4 IKBIP IL1A IL24 IL7R IRS2 ITGA1 JAM3 KCNN3 KIF21B KIRREL1 LAMA1 LAMA4 LAMC1 LAMP2 LEPR LETM2 LHFPL6 LIMS2 LRCH2 LRRC15 MCFD2 MEF2C METTL8 MFAP5 MSN MSRB3 MYO5A NACA NAT9 NCAM1 NDN NIPAL4 NME1 NPTX1 NR3C1 NR5A2 NRG1 NRP1 NT5E NTM NUDT10 OPN5 PAG1 PAPPA PARVA PARVB PCNX1 PCSK1 PDGFB PDGFRA PDGFRB PHAX PHLDB1 PHLDB2 PLK2 PMEPA1 PMP22 POLR1B PPARGC1A PPP2R2B PPP2R5C PRCP PRICKLE2 PRKCA PRKCQ PRNP PRPF40A PRRX1 PRSS23 PTPRD PTPRE RAB8B RASA3 RASSF2 RCN1 RECK RELN RFTN1 RHOJ RILPL1 RPL26L1 RPL31 RPS15A RSL24D1 RSPH10B RUNX1T1 RUSC2 SAMD4A SCARB1 SDC2 SDK2 SERPINH1 SGIP1 SHISAL1 SIRPA SLC16A2 SLC36A1 SLC38A2 SLC39A10 SLC39A14 SLC7A2 SNAI2 SOAT1 SPON2 SRP72 SRPX ST6GALNAC5 STARD13 STARD8 STX2 STYX SULF2 SYDE1 TCEAL1 TCEAL4 TCEAL9 TCF21 TCP11L1 TGFBI TGFBR1 THBS1 THRA TIMP2 TIMP3 TLCD5 TMEM167A TRMT112 TSPAN18 TSPAN4 UTP23 VCAN VGLL3 WDR33 WDR36 WSB1 WWC2 YWHAG ZEB2 ZFYVE16 ZNF280D ZNF281 ZNF365
